Gene lists read by software from the paper's tables and supplementary files (Rummagene). Names were converted to human gene symbols, whatever the organism studied; row order is not kept.

Genes (100): RAB23, PTTG2, PYHIN1, PXK, PTPN13, R3HCC1, PTPRE, PTPN5, PTPN18, PTPN6, PTPRM, RAB35, RAB3GAP2, QDPR, PTPRO, PTRH1, PTS, PUDP, PTTG1, PURA, PTPRZ1, PUS7L, QSOX1, PTPN7, RAB24, PURB, RAB26, QSOX2, PVRIG, QPCTL, PUS3, PTPRA, PTPN14, PTPRG, PUSL1, PVR, RAB31, RAB38, PYCARD, RAB36, PTPRF, RAB27B, R3HDM4, PUS1, PTPRJ, RAB11B, RAB2B, PTPRC, PXDNL, QSER1, PWP2, QTRT1, QTRT2, PTPN21, PTRH2, PTPRT, RAB3GAP1, PTPRR, RAB27A, PZP, PXN, PYGM, RAB18, PYGO2, PWWP2B, PYCR1, RAB3B, RAB3IP, PURG, RAB15, RAB3C, PTPRQ, RAB11FIP4, PTPRD, PTPRCAP, PXDN, PTPN20, PXDC1, R3HDM1, RAB39B, QPCT, RAB25, PXMP2, PTPRB, RAB12, RAB39A, PUM3, RAB17, PUS7, RAB33B, R3HDM2, PYGB, QKI, CAVIN1, PXMP4, RAB21, PUF60, RAB11FIP1, PTPRH, RAB37
Column: 41698_2024_509_MOESM1_ESM.pdf-98-PTPN1

Genes (100): RAET1L, RARS1, RASL11A, RAPGEF1, RASGEF1B, RAET1G, RASD1, RASIP1, RARB, RALA, RASSF5, RAD21, RASSF3, RAPGEF6, RAPGEF4, RASL12, RAC2, RAG1, PLAAT4, RALB, RAN, RASSF2, RAI1, RAD51, RASSF8, RAPGEFL1, RAB9B, RASGEF1A, RAB7B, RAB40C, RAPGEF5, RAI14, RASAL3, RANGAP1, RASSF7, RANBP3L, RAP1A, RABGGTA, RALGAPA2, RANBP10, RASGRP4, RAD18, RANBP17, RARS2, RAB9A, RASGRP3, RAD51AP1, RASA1, RABL2A, RAB5B, RABEP2, RALGPS2, RAB42, RABL3, RANBP1, RABL2B, RASA4, RAD51D, RASGRF2, RAMP2, RARG, RASL10B, RABAC1, RAPGEF3, RABGGTB, RASL11B, RAD1, RABL6, RAMP3, RASL10A, RASA4B, RABGEF1, RAE1, RAB8A, RACGAP1, RAD23B, RALGAPA1, RAD54B, RAI2, RASSF10, RARRES1, RAET1E, RAP1GAP2, RABEPK, RAD51B, RAD54L, RABGAP1L, RAP1GAP, RASD2, RARRES2, RAB8B, RADIL, RAMP1, RASGRP1, RASGRF1, RASEF, RASSF4, RASGRP2, RAP2C, RASAL1
Column: 41698_2024_509_MOESM1_ESM.pdf-99-RAB40A

Genes (100): RELN, RECQL4, RFC3, RFXAP, RBM27, RERGL, RBBP6, RFC1, RBBP7, RBM34, RBM19, RCC1, RFTN2, RFX8, RDH11, RCAN1, RERG, RBM12, REEP4, RBAK, RBM15, RC3H1, RBL1, RBM10, RELL1, RETSAT, RCE1, RDX, RFC5, RBM12B, RFC4, RBM44, RENBP, RBBP9, RELA, RBBP5, RFWD3, RBP7, RBL2, RBMS1, RCHY1, RBMX, RFTN1, RCOR1, RAVER2, RERE, RBM8A, RBM14, RFC2, RBMXL1, RBM20, RBM28, RFK, RFNG, RBP1, RFX3, RCC2, RELL2, RBP4, RBMS3, RB1CC1, RTL5, RCSD1, REV3L, RBM5, RBBP8, RCAN3, REEP5, RBP5, RBFOX2, RETN, RB1, RBM47, RBM6, REC8, RFX5, REEP1, RDH5, RELT, RGL1, RCCD1, REEP2, RBKS, RBM43, RCBTB1, REL, REXO2, RC3H2, RGCC, RFX6, RBPMS, RBFA, RCBTB2, RECK, REPS2, RBPJ, RCOR3, REM1, RCAN2, RBX1
Column: 41698_2024_509_MOESM1_ESM.pdf-100-RAVER1

Genes (99): RNF149, RGN, RHOBTB1, RMDN2, RNF141, RIMBP3B, RNF103, RNF150, RIMBP3, RGS6, RNF175, RNF182, RHEBL1, RMI1, RNF187, RNF14, RHOH, RNASE4, RMI2, RNF113A, RGS4, RHOB, RIOK1, RHBDF1, RND2, RNF185, RNF13, RNASEL, RHOF, RHNO1, RNASE6, RNF152, RHOQ, RNF166, RNF144B, RGS9BP, RNF157, RNF170, RIPK1, RGS3, RINT1, RGS14, RIC3, RNASE1, RITA1, RGS11, RGPD4, RIN2, RGS22, RHPN2, RNASEH2B, RGS16, RIN1, RHEB, RICTOR, RNF139, RGS13, RNF144A, RGS7BP, RNF180, RHOD, RGS5, RNF114, RMDN1, RNASE2, RNF146, RILPL1, ARK2C, RGS18, RNASEH2A, RIMBP2, RIN3, RNF115, RHOJ, RIMS3, RGS20, RGS19, RHBDL2, RNF112, RGS12, RLIM, RNF125, RILPL2, RNASET2, RIPK3, RHBDL1, RHOV, RNF135, RNF169, RGMA, RHOT2, RHOU, RNF11, RGMB, RNF168, RNF130, RIBC2, RGS1, RHBDD1
Column: 41698_2024_509_MOESM1_ESM.pdf-101-RGL3

Genes (100): RPS3, RNF38, ROM1, RNF217, RPL26L1, RPGRIP1L, RPL23, RPRD1A, RNF40, RNF223, RNF8, RRAS, RRAGB, RNH1, RPS4Y1, RPAP3, RPA1, RRM1, RPUSD4, RPS6KA5, ROBO3, RRAD, RPS6KA3, RPGRIP1, RNF4, RPUSD2, RPL7L1, RPUSD3, OBI1, RNPEP, RPS3A, RRM2, RPS11, RPL32, ROBO4, ROR1, RPL13, RPL37A, RPL13A, RNF31, RPL39, RPS6KL1, RPS15, RPS10, RPL36A, RPL34, RPL39L, RPS6KA2, RNF213, RORA, RNF215, RNLS, RNF43, RNF44, ROGDI, RPS20, RPS6KA4, RPP40, RNF212, RPLP2, RPL15, ROPN1, RPLP1, RPS28, RPS29, RRM2B, RREB1, RPP25, RNPS1, ROBO2, RPL28, RPS2, RPL18, RPL7A, RNF26, RPS6KA1, RRAGD, RNF224, RNPEPL1, RPL23A, RPN1, RP2, RPS19BP1, ROR2, RPL10, RPAP1, RPN2, RPA3, ROS1, RPIA, ROCK1, RNF19B, RPS26, RPTOR, RNF2, RPUSD1, RNF216, RPL3, RPS6, RPS6KA6
Column: 41698_2024_509_MOESM1_ESM.pdf-102-RNF19A

Genes (100): RUNDC3B, RSBN1L, RTN4IP1, SAMD3, SALL2, RYR1, RUNDC1, SAFB, SAA2, SAC3D1, S100A12, RUVBL2, SAT2, DDI2, RRP12, SAE1, S100A13, RWDD2A, SARM1, SATB1, RSRC1, SAA1, SAMD9L, RSL1D1, SASH3, SART3, SASS6, RRP36, S100A14, RWDD1, SALL4, SBF2, RWDD4, SAMHD1, SATB2, RTN4RL1, SART1, SAMD10, SAMD9, SARDH, SAMD13, S1PR3, RUFY4, S100A9, RUNX2, SAP18, RUVBL1, RRP15, RTN4R, RTN4RL2, SAP130, RRP1B, RSAD2, RUNX3, RUFY3, S1PR5, SAP25, RTN4, RSPO4, SAXO2, SAMSN1, S100A2, SAP30L, S100A16, SAMD15, SAMD4A, SBK2, SBNO1, S1PR1, RRS1, SAMD1, RTN1, RWDD2B, SAYSD1, S100A3, SAAL1, RTP4, RXFP4, SAT1, RSU1, SASH1, RUNX1T1, SAPCD2, SAMD14, SAMD11, RYBP, RUSC2, S100A8, RSPH4A, RSAD1, S100A11, RYR3, RSRP1, RXRG, RTKN2, SBK3, S100P, SAMD4B, SARAF, RRP9
Column: 41698_2024_509_MOESM1_ESM.pdf-103-RRP1

Genes (100): SEC62, SELE, SCPEP1, SCD, SCP2, SEC22C, SCARB2, SDE2, SCN4B, SELPLG, SCUBE2, SEMA3D, SDSL, SCLT1, SCNN1B, SCAMP3, SCARA5, SEC61G, SCGN, SCN2A, SCN7A, ENTR1, SDF2L1, SDC4, SCN9A, CAVIN2, SCAI, SEC24B, SCML4, SCUBE3, SEC61A2, SCN1B, SEMA3B, SDHA, SECTM1, SCN2B, SEMA3F, SCN3A, SEL1L, SEC22B, SDC1, SCAPER, SCAND1, SCN4A, SEH1L, SEC14L6, SELENOK, SEC16A, SDHAF4, SECISBP2, SCAF8, SCARB1, SCARF1, SCYL1, SCRG1, SELENOM, SDR16C5, SEL1L2, SEL1L3, SBSPON, SCML2, SEMA3E, SCYL3, SCFD1, SDC3, SCAMP5, SCNN1A, SEMA3A, SDR42E1, SCMH1, SDK2, SDHB, SDR39U1, SCN11A, SELL, SCG2, SCRN1, SECISBP2L, SDC2, SEC23B, SELP, SEC14L4, SEC31B, SCIN, SELENBP1, SCARF2, SEC24A, SCOC, SEC13, SDCCAG8, SEC61A1, SCIMP, SCD5, SCN3B, SCCPDH, SEC14L5, SEC16B, SCAMP4, SCGB3A2, SCML1
Column: 41698_2024_509_MOESM1_ESM.pdf-104-SBNO2

Genes (99): SESN1, SFRP4, SF3A3, SERPINA1, SERPINB5, SERPING1, SEMA4B, SH2D1A, SEMA6B, SESTD1, SERPINI1, SETBP1, SETD1A, SF3B3, SET, SFRP2, SERTAD1, SFPQ, SETSIP, SGO1, SELENOP, SEPTIN3, SFRP1, SF3B4, SENP1, SERAC1, SFR1, SEMA4G, SEZ6L2, SF3B5, SERBP1, SFXN1, SERPINB6, SH2D1B, SGCG, SERHL2, SH2D3A, SGCD, SEPTIN1, SETMAR, SGCB, SEMA5B, SGF29, SGCE, SGPP2, SERPINE1, SH2B1, SERPINF1, SEPTIN8, SEPSECS, SERPIND1, SH2B2, SFTPD, SERINC5, SH2D2A, SGSM2, SEPTIN4, SERP2, SFMBT2, SEPTIN9, SEMA6D, SFXN3, SENP8, SENP7, SH2D3C, SEMA4A, SGMS2, SEMA7A, SF3B1, SGIP1, SGO2, SERF2, SERINC2, SH2B3, SETDB2, SERPINB8, SERINC1, SGCA, SESN3, SETD7, SERPINA3, SELENOW, SEPTIN12, SERPINB7, SFMBT1, SEPTIN10, SFRP5, SERPINB9, SEMA6C, SENP6, SERGEF, SERPINA5, SEMA4C, SFN, SERINC3, SGPP1, SEZ6L, SEMA6A, SEPTIN6
Column: 41698_2024_509_MOESM1_ESM.pdf-105-SEMA3G

Genes (99): SIRT5, SIRPB2, SHE, SHD, SKA2, SH3GL2, SHF, SHISA6, SH3BP1, SIX4, SLAIN2, SHTN1, SIGLEC9, SIGLEC12, SHARPIN, SIAH2, SLC12A8, SLAMF7, SH3PXD2A, SLA2, SKI, SLC12A4, SH3GL3, SLAMF1, SH3BGR, SIRT7, SLC11A1, SIGLEC7, SH3GLB1, SIGLEC16, SIPA1, SH3BP4, SLAMF6, SH3GLB2, SLC10A6, SKAP1, SH3BGRL2, SLAIN1, SIGMAR1, SH3YL1, MTREX, SH2D5, SHCBP1, SIGLEC6, SIRPA, SIGLEC10, SIPA1L2, SIGLEC14, SIRT3, SKA1, SH3GL1, SHC2, SHKBP1, SIGIRR, SLC11A2, SLC12A6, SIPA1L3, SIM2, SHC4, SIT1, SHPRH, SKA3, SIMC1, SIVA1, SIGLEC8, SH3TC2, SKP2, SIDT2, SIK1, SIGLEC11, SH2D6, SHISA4, SIX2, SIGLEC1, SKIDA1, SLA, SH3BP2, SLC10A4, SH3BGRL3, SIDT1, SHH, SH3RF1, SHROOM2, SIRT6, SHANK3, SIAE, SLC12A7, SKAP2, SLAMF8, SIRT1, SH3PXD2B, SHISA3, SHMT2, SLBP, SHROOM4, SH3BGRL, SH3D19, SIGLEC5, SIPA1L1
Column: 41698_2024_509_MOESM1_ESM.pdf-106-SH2D4A

Genes (98): SLC25A42, SLC34A2, SLC29A2, SLC13A4, SLC16A6, SLC2A10, SLC26A1, SLC34A3, SLC25A45, SLC15A2, SLC35E1, SLC27A1, SLC2A4, SLC35D2, SLC16A11, SLC25A37, SLC35A3, SLC25A18, SLC2A3, SLC25A22, SLC25A53, SLC30A9, SLC30A4, SLC1A3, SLC19A2, SLC2A1, SLC20A1, SLC26A6, SLC35B2, SLC22A23, SLC19A1, SLC22A31, SLC25A4, SLC22A4, SLC26A4, SLC22A16, SLC25A38, SLC26A7, SLC15A3, SLC16A10, SLC25A39, SLC22A1, SLC2A9, SLC35C1, SLC1A2, SLC25A17, SLC16A12, SLC31A2, SLC35A5, SLC25A28, SLC25A24, SLC25A30, SLC17A9, SLC16A5, SLC30A1, SLC25A34, SLC35D1, SLC1A5, SLC18A2, SLC25A25, SLC16A1, SLC16A3, SLC25A27, SLC25A5, SLC24A4, SLC16A14, SLC2A13, SLC35A2, SLC26A2, SLC25A12, SLC20A2, SLC19A3, SLC17A7, SLC24A3, SLC25A13, SLC26A5, SLC25A19, SLC28A1, SLC22A3, SLC16A4, SLC16A8, SLC25A40, SLC27A4, SLC14A1, SLC27A2, SLC22A13, SLC1A1, SLC25A15, SLC67A1, SLC24A1, SLC16A13, SLC35B3, SLC22A17, SLC2A12, SLC23A3, SLC16A2, SLC1A7, SLC35A1
Column: 41698_2024_509_MOESM1_ESM.pdf-107-SLC13A3

Genes (99): SLC39A8, SLCO2A1, SLC7A8, SLCO1B3, SLIT2, SLFN12, SLC39A14, SLFN12L, SLC43A1, SLC6A16, SLFN5, SLC9A7, SLCO1B1, SLC4A10, SLF2, SLCO4C1, SLC5A5, SLC5A3, SLC6A9, NHERF2, SLC8B1, SLC38A11, SLC35F3, SLC4A1, SLC38A5, SLC7A11, SLC38A7, SLC4A5, SLFN13, SLFN11, SLC45A1, SLC9A9, SLC39A10, SLC35G1, SLC9C1, SLC7A7, SLC38A6, SLC6A8, SLC8A1, SLCO3A1, SLITRK5, SLC41A2, SLCO4A1, SLC9A3, SLC37A4, SLC45A3, SLF1, SLC35F2, SLC50A1, NHERF1, SLC3A1, SLC5A10, SLC6A17, SLC3A2, SLC39A12, SLC7A1, SLC35F5, SLC37A1, SLC7A10, SLC36A4, SLC6A4, SLITRK1, SLC35G2, SLC4A8, SLC6A1, SLC5A4, SLC39A1, SLC7A6OS, SLITRK4, SLC7A5, SLC39A4, SLIT3, SLC41A3, SLC51B, SLC4A11, SLC6A15, SLC38A1, SLC40A1, SLC4A2, SLC9B1, SLC46A3, SLC9A5, SLC7A6, SLC4A4, SLC7A9, SLC35F1, SLC37A2, SLC8A3, SLC7A4, SLC6A2, SLITRK3, SLC6A6, SLC6A12, SLITRK2, SLC44A2, SLC43A3, SLC52A2, SLC44A5, SLCO2B1
Column: 41698_2024_509_MOESM1_ESM.pdf-108-SLC35E4

Genes (99): SNCA, SLX4, SMARCA1, SMIM10L1, SNPH, SMPD3, SNAP91, SNRK, SMIM15, SMG9, SMAD4, SMTN, SMUG1, SMIM19, SNRNP35, SLPI, SMIM17, SMKR1, SLX4IP, SMO, SMARCD1, SMAD7, SNAP23, SNAPC3, SNAPC2, SNRNP25, SNRPF, SNRNP48, SMARCA2, SMC3, SMAD9, SNRPD1, SMIM10L2B, SMG8, SMPDL3B, SNRPA1, ERLN, SMOC2, SMIM24, SMIM1, SNAI2, SMAGP, SNCAIP, SNRPD3, SMAD3, SNN, SMC5, SMG1, SLU7, SMC4, SNED1, SNAPC1, SMARCE1, SMYD5, SMAP2, SNRNP200, SNAPC4, SMIM3, SNAI3, SND1, SLN, SNRPE, SMIM7, SMS, SNRPG, SMNDC1, SNCG, SMCO4, SMIM14, SNRPA, SMIM20, SMN1, SMPDL3A, SMOX, SMARCC1, SMC1A, SNRPN, SMCR8, SMARCD3, SNRPC, SMG6, SMYD3, SMPX, SMC6, SNRNP40, SMOC1, SMG7, SMTNL2, SNF8, SMARCA4, SMIM10L2A, SMCHD1, SMIM13, SMC2, SMIM8, SNRPB, SMAD1, SMCO3, SNAP47
Column: 41698_2024_509_MOESM1_ESM.pdf-109-SLMAP

Genes (100): SOX10, SPATA13, SPC24, SPATA9, SOAT1, SOX15, AFG2B, SPDL1, SOX12, SPDYE18, SPESP1, SPACA9, MTCL3, SP3, SORBS3, SPCS3, SOS1, SORBS2, SPATA18, SNX24, SPATA33, SPAG8, SPANXB1, SORT1, SPHK1, SP110, SOST, SOX7, SNX20, SPATA17, SOD3, SPATA2, SNX10, SPAG1, SOCS6, SOAT2, SNW1, SPI1, SP100, SOCS1, SOCS4, SNX16, SORCS2, SNX8, SPARCL1, MTCL2, SOS2, SNX31, SOCS7, SPEG, SPECC1L, SOCS2, SPART, SPICE1, SPEF2, SOX6, SPATS2L, SORBS1, SORCS1, SPAG4, SNX17, SNX3, SP140L, SPATS2, SPATA2L, SNX32, SNX9, SPAG5, SPATA7, SOX5, SOBP, SPG11, SPACA6, SNTB1, SNX18, SOWAHA, SP2, SPATA6L, SNX29, SOWAHC, SPATA6, SP140, SPDEF, SPC25, SPHK2, SNTG2, SORD, SOX8, SNX1, SOX18, SOX17, SOX4, SPG21, SPAG16, AFG2A, SPATA20, SNX21, SPARC, SPATA12, SPAST
Column: 41698_2024_509_MOESM1_ESM.pdf-110-SNTA1

Genes (99): SPINT2, SRD5A1, SPRY4, ZNRD2, ITPRID2, ST14, SRRM4, SPNS1, SRP14, SPINK6, SRPK3, SPRED1, SRP72, SRSF5, ST6GALNAC4, SRPK2, SSTR1, ST3GAL4, SRSF12, SS18L2, SRSF1, SRPK1, SPTSSB, SPINK7, SPOPL, SRMS, SSR2, SPPL3, SRGAP3, SSBP2, SRP19, ST6GALNAC6, SPINK1, SRR, SS18, SSR3, SRGAP1, SPNS2, SREBF2, SRFBP1, SPOP, SPINK5, SRSF2, SPN, SPINK13, SRP54, SRRM3, SREK1IP1, SPRY1, SRPX2, SPRYD4, SPON2, SRSF9, SPINK4, SSTR2, SPIRE2, SRRT, ST6GALNAC2, SPON1, SPP1, ST6GAL2, SRM, SSX2IP, SRSF8, SRPX, ST6GALNAC5, SRSF3, ST3GAL6, SPSB3, SQOR, SPTAN1, SSPN, SPTB, SPTBN1, SRPRB, SSRP1, DENND2B, SPSB4, SPSB2, ST6GALNAC1, SRF, SSR1, ST6GAL1, ST6GALNAC3, SRXN1, SRGN, SPRY2, SPOCK1, SPOCK2, SSC5D, SQLE, SRSF10, SPTY2D1, SSBP1, SPTLC3, SPTBN2, SPIN4, SPRTN, ST3GAL3
Column: 41698_2024_509_MOESM1_ESM.pdf-111-SPIN3

Genes (98): STAMBPL1, STK16, STK38L, STAP1, STK32A, STAM2, STAMBP, STK35, SUSD5, SUCNR1, SUN2, STEAP4, STON1, STXBP5L, SURF4, SUB1, STX2, STIP1, STXBP1, STT3A, STAG2, STRADA, SUMO1, STRBP, STX8, STK33, STK4, STEAP1, STK17A, STMN3, SUMF1, STAB1, STARD13, STRN3, STK32B, STOML1, STRAP, STARD9, STARD5, STARD3, STAU1, STMN1, STON2, STIL, STIM1, SULF1, STUM, STAT2, ST8SIA4, STX19, SUOX, STX11, STARD4, STT3B, STX7, SUSD6, SULT1C2, STX12, SUPT3H, STC2, SUPT5H, STX17, STPG1, SUSD4, STYK1, STX1A, STK11, STK36, STXBP2, SUPT16H, STX10, SULT1B1, STX1B, STRADB, STAC2, SUSD2, STIM2, STARD10, SULT1C4, SULF2, STAP2, STAT3, STAT6, SUSD3, STX6, STEAP2, STK40, STK10, STK26, STAC3, SUN3, SUPV3L1, SULT4A1, STK17B, STOM, ST8SIA6, STEAP3, SUGCT
Column: 41698_2024_509_MOESM1_ESM.pdf-112-ST8SIA1

Genes (100): TBC1D10A, TAS1R3, TAB3, SYNE2, TARBP2, SYCP2L, SYN2, TAC1, TARDBP, TASP1, SYDE1, TAPBPL, SVBP, TACR1, TACR2, TAP2, TACSTD2, SUV39H2, TATDN2, SWI5, SYTL3, TBC1D13, TBC1D17, SYT15, TAF5, SWSAP1, SYP, TAB1, TARP, SYPL1, SYTL1, SYNPO2, SYK, TACC1, SV2C, TAGLN, TAF1C, SYNPO, TACC3, TAT, SYNGR3, TADA1, TBC1D19, SYT7, SYNGR1, SUZ12, TAB2, SYPL2, TAF1A, SYT1, SYCP2, SYTL2, SYT17, TAF6, SYNE3, SYCE1L, SWT1, TARS3, SYT16, SYF2, TAF4, SYNJ2BP, TAPT1, TACC2, TAGAP, SYMPK, TAF1D, TAF13, TAGLN2, SYNCRIP, SYT12, SYT6, TBC1D1, SYT3, TAF4B, SYNDIG1, TAF9B, SYN1, TAC3, SYNE1, TARBP1, TAF2, TANGO6, SYNM, TADA2B, SVIL, SYT8, SVEP1, TARS1, SYT11, TAL1, TANC2, SYTL4, TAF3, TAF1B, TBC1D10C, TANK, TARS2, SV2A, SYAP1
Column: 41698_2024_509_MOESM1_ESM.pdf-113-SUV39H1

Genes (100): TEX36, TESMIN, TECPR1, TELO2, TENM1, TET3, TBC1D31, TCP11L1, TDRD7, TCF4, TET1, TCFL5, TBCEL, TBC1D30, TCF7L1, TCEAL2, TEKT3, TBCK, FYRD1, SPMIP8, TEX10, TCEAL4, TCEAL1, TBCB, TESPA1, TCOF1, TEK, TEAD1, TEAD4, TBX2, TDRD10, TCEA2, TBL3, TCF15, TDRD3, TBC1D9, TDRD5, TBCE, TCN2, TCEAL6, TCTN2, DYNLT5, TDP1, TCEAL7, TBL1X, TCEAL8, TBL1XR1, TERF2IP, TCAIM, TBX1, TCERG1, FASTKD4, TDG, TCEAL5, TEX261, TECPR2, TF, TCF25, TCTA, TCF24, TBC1D5, TENM3, TEX19, TDRP, TDRD1, TDRD6, TBC1D8, TBC1D2B, TCF7L2, TCEAL3, TCP10L, TBL2, TBC1D20, TBX15, TEAD2, TBX18, ELOA, TCAF2, TCF3, TENM4, TEC, TEF, TBC1D22A, TECTA, TFAM, TEX2, TC2N, TCP1, TESK1, TEX30, TCF12, TERT, TBXAS1, TBX3, TCEANC, TDRKH, TCTN1, TBX19, TEX264, TBX21
Column: 41698_2024_509_MOESM1_ESM.pdf-114-TBC1D2

Genes (100): TGM2, TFF2, THUMPD1, TIGD2, TIMP3, THAP9, TIMM17A, THTPA, TKFC, TIGD1, TIMM21, TLR3, TIMM10, TFDP1, THEMIS2, THBD, TGFBR3, TGM5, TLR2, TGFB3, TLN2, TICAM1, TFAP4, TGFBI, TGFBR3L, TIGD3, TFG, THSD1, MEAK7, TK2, TFAP2E, TIE1, TLE2, TINAGL1, TFCP2, TGFB1I1, THOC6, TIMM17B, TICRR, TLCD1, THSD7B, TIAM2, THOC2, TIPIN, TFRC, THOC3, THUMPD3, THRB, TFPI2, TLN1, THRSP, TKT, THY1, THAP3, TIMM8A, THOP1, THSD4, THNSL2, TLR4, TLE3, TIA1, THEM4, TIMM23, TGS1, TFR2, TIGAR, TFCP2L1, TLR10, TGFBR1, TFDP2, TJP3, TIMP2, TFF3, THRA, TIGD7, TK1, SPMAP2, TLR1, TGFBR2, TIMM50, TIAM1, TIPARP, TFB2M, TFAP2C, TIGD6, TIMP4, TINF2, THSD7A, TGFB1, TLE4, TIMP1, THBS2, TIGIT, TGIF2, THBS3, TFEC, THAP6, TGM1, TFPI, TIMELESS
Column: 41698_2024_509_MOESM1_ESM.pdf-115-TFAP2A

Genes (98): TM2D1, TMEM106C, TM4SF18, TLX3, TMEM184A, TMEM106A, TMEM129, TMEM178A, TM9SF2, TMEM107, TMEM135, TMEM127, PACC1, TMEM143, TMEM132A, TMBIM4, TM4SF4, TM6SF2, PEDS1, TMEM151A, TMED9, TMC5, TLR7, TMEM229B, CEMIP2, TMEM106B, TMBIM1, TMEM123, STIMATE, TMEM177, TLR8, TMEM222, TMEM117, TMEM150A, TM6SF1, TMED3, TMEM167B, TMEM158, TMEM130, TMEM200B, TMEM179B, TMEM176A, STING1, TMEM190, TMEM219, TMEM150B, TLR6, TMEM185A, TMEM140, TMEM186, TMEM176B, TMEM168, TMC8, TMEM126B, TMA16, TMEM119, TMEM220, TMEM132C, TMC7, TM7SF2, TMEM178B, TMEM169, TMEM205, TMEM144, TMEM175, TLR9, TMEM120A, TMEM141, TMEM209, TM4SF19, TMEM201, TMED8, TMEM139, TMEM161A, TMEM108, TMEM128, TMEM134, TMEM138, TMEM204, TMCC3, LDAF1, TMC2, TMEM156, TMEM200A, TMEM150C, TMEM116, TMEM100, TMEM192, TMEM132E, TMEM185B, TMEM200C, TMEM161B, TMEM120B, TMEM217, TM4SF1, TMEM198, TMEM132B, TMEM102
Column: 41698_2024_509_MOESM1_ESM.pdf-116-TLR5

Genes (99): TMEM59L, TMEM88, TNFRSF11B, TMEM40, TMEM8B, TNFSF12, TMSB4Y, TNFRSF10B, TNFAIP8, TNFSF13, TMEM87A, TMOD1, TNFRSF10A, TMEM53, TNFAIP2, TMEM236, TMEM267, TMEM33, PGAP6, TNFRSF1A, TNFRSF10D, TMEM43, TMEM25, TNFRSF8, TNFSF4, TMEM39A, TNFAIP1, TMEM52B, TMEM35B, TMEM41B, SLC35D4, TNC, TMLHE, TMEM50A, TMEM26, TMEM240, TMEM263, TMPRSS3, TMEM74, TNFSF8, TMEM86A, TMEM65, TMEM260, TMEM38A, TMEM45A, TMEM242, TMEM59, TNFSF10, DMAC1, TMEM266, TMX3, TMEM74B, TNFRSF14, PIP4P2, TNFRSF4, TMEM45B, TMEM80, TMEM63A, TMEM232, TMPRSS4, TMPO, TNFRSF25, TMEM50B, CDC50A, TMEM38B, TMX1, TIPE2, TIPE3, TMEM54, TMEM97, TNFSF15, TMEM237, TMEM9, TMSB15A, TMEM255A, TNFSF13B, TMPRSS13, CDC50B, CLTRN, TMEM35A, TMTC4, TMEM69, TMOD3, TMEM98, TMEM47, TMEM91, TMSB4X, TMOD2, TMEM92, MACO1, TNFRSF1B, TMUB1, TMEM265, TMIGD3, TMPRSS9, TMX4, TMEM37, TMEM233, TMEM71
Column: 41698_2024_509_MOESM1_ESM.pdf-117-TMEM230

Genes (100): TOP1, TNN, TNS2, TRAF3IP3, TOM1, TRAIP, TRAF2, TOX3, TNRC18, TPBGL, TOR1B, TRAP1, TOX, TRAPPC11, TPO, TRABD2A, TOR3A, TRAPPC3L, TPRX1, TOE1, TRAF7, TP53INP2, TPMT, TNNT3, TP53INP1, TRAPPC6A, TPRG1L, TRA, TP63, TRAFD1, TNIK, TPRN, TPT1, TRAK2, TPSAB1, TOP1MT, TNNI2, TPPP, TOR2A, TOMM34, TRABD, TPPP3, TP53, TOB1, TOM1L1, TPCN1, TOMM20, TP53BP1, TNPO1, TRAT1, TOP3A, TPR, TPX2, TPH1, TRANK1, TOR4A, TRAPPC9, TPRKB, TONSL, TNS4, TRAF6, TRAM1L1, TP73, TRB, TRAF1, TNPO3, TRAPPC6B, TPGS1, TPI1, TPD52, TOLLIP, TNK1, TNNC2, TNS1, TNRC6C, TOB2, TOMM40, TPM1, TOP2A, TNRC6B, TRAF4, TPP1, TPM3, TRADD, TOP2B, TOR1AIP1, TOM1L2, TPM2, TOX4, TNMD, TPRG1, TPD52L1, TPRA1, TOPBP1, TP53I13, TPST2, TPSB2, TP53I11, TOP3B, TOR1AIP2
Column: 41698_2024_509_MOESM1_ESM.pdf-118-TNFSF9

Genes (99): TRIO, TRIM17, TRIM22, TRIM52, TRIM37, TREML1, TRNT1, TRIM33, TRMT10B, RO60, TRG, TRIM25, TRIM16, TSHZ2, TRIM28, TRIM65, TRPM4, TRPV2, TSNAXIP1, TRPV4, TRPC6, TSPAN11, TRMT10C, TRUB1, TRIM2, TRIB2, TRMT61A, TRMO, TRIB3, TSPAN14, TRIM38, TRIM50, TREM1, TRMT44, TSPAN3, TSGA10, TRIM58, TSEN54, TRIM68, TRIM24, TSHZ3, TSC22D1, TSEN2, TRIP13, TSPAN10, TSLP, TSPAN1, TRIM8, TRPC1, TRIL, TSHZ1, TRMU, TRPC4, TRIP6, TRIQK, TRIT1, TRIM61, TRIM66, TRIM11, TREM2, TSC22D4, TRIM14, TSKS, TRIAP1, TRIM4, TRMT6, TRO, TSHR, TRIM23, TRUB2, TROAP, TRIM7, TRPM3, TRRAP, TRIM21, TSN, TSPAN2, TRIM13, TREX2, TRIM5, TRIP11, TRIM29, TSC22D3, TSPAN13, TRIOBP, TRHDE, TRIM59, TRERF1, TRIM32, TSPAN18, TRMT2B, TSNARE1, TRIM9, TRIM3, TRPM6, TRPV3, TSPAN19, TRIML2, TRMT1
Column: 41698_2024_509_MOESM1_ESM.pdf-119-TRDMT1

Genes (99): TXNDC9, TYMS, TTC28, TTLL3, TTC9C, TSPOAP1, TTC7A, TSPYL5, TTC6, TSPYL1, TTI1, TYRP1, TWF1, TTBK2, TUBG2, TUBGCP6, TSPYL4, TTF1, TTC9B, TXN2, TVP23A, TSPAN32, TTC38, TSPAN9, TTYH2, TYSND1, TXNDC11, TSTD3P, TUBB4A, TYW5, TYMP, TXNRD2, TTC21A, TTI2, TUBA1C, TTLL1, TWSG1, TTC9, TUB, TYRO3, TUBB3, TUFM, TTC33, POLR1F, TXNRD3, U2AF2, TUSC1, U2AF1L4, TSR1, TTF2, TUBA1A, TUBA1B, TXNL4B, TTK, TUFT1, TUBD1, TXNIP, TXN, TUBGCP4, TTLL12, TWIST2, TSTD1, TWIST1, TTLL11, TUBA8, TTC12, TTL, TRARG1, TTLL6, TSPAN33, TTC27, TTC19, TXNDC17, TUSC3, TSTD2, TTC14, TTYH3, TSPAN5, TUBGCP3, TSPAN6, TXLNA, TUBG1, TTC8, TUBE1, TXLNG, TXNRD1, TUBB4B, TSPAN7, TUBA4A, TTLL4, TXNDC16, TYROBP, TTLL5, TTC21B, TXNDC15, TTC39B, IFT56, EIPR1, TTLL7
Column: 41698_2024_509_MOESM1_ESM.pdf-120-TSPAN31

Genes (100): UPRT, UBASH3B, ULBP2, ULBP1, UBQLN2, UNC5B, UAP1L1, UQCRB, UGP2, UBE2F, UBOX5, ULK2, UFL1, UBE2G2, UCN2, UBAP2, UNC119B, BLTP3A, UBA7, UBXN10, UNC5CL, UCP2, UFSP2, UBR4, UBA3, UNC13C, UNC13D, UPP1, UGT8, UBE2L6, UNC5C, UBAC1, UBL5, UHMK1, ULK1, UGDH, UHRF1, UBE2G1, UNC50, UPB1, UBN1, UBXN6, UBL3, UBE3C, UBE2D2, UBE2B, UBA6, UCK2, UFSP1, UMPS, UNC119, UAP1, UCHL5, UNG, UBXN7, UBAP2L, URB1, UBE4B, ULBP3, UNC5A, UBC, UBE2C, UBE2O, UNC13A, UBAP1L, UCHL1, UBL4A, UBFD1, UQCR10, UPK3B, ULK4, UCHL3, UFC1, UPF3B, UBE2QL1, UBQLN1, UBE2Q2, UQCRC1, UPK1A, UBE2J1, UGGT1, UBE2D1, UFM1, UACA, UBA1, UBQLN4, UBE2T, UQCR11, UBE2E3, UBE2D4, UBALD1, UBE2S, UBXN1, UBR3, UBA52, UGCG, UBE2V1, UNC13B, UBE2I, UBB
Column: 41698_2024_509_MOESM1_ESM.pdf-121-U2SURP

Genes (99): UTY, URM1, USP49, VIM, USP50, USP40, USB1, USH1C, VBP1, VPS13C, UXS1, VASH2, UST, USP51, VILL, VPS16, USP53, USP32, VDAC2, VAC14, UTP20, VGF, VCPKMT, VN1R1, UTP6, VAMP1, USH1G, VIPR2, UTP14A, UTRN, USP10, USF1, VDAC1, VCAN, USP9Y, VNN2, VGLL4, USP45, VNN1, VMP1, VAV2, VMO1, VAMP4, VPS11, VIPAS39, UTP11, VMA21, USP9X, VANGL1, UTP15, USH2A, VMAC, USP54, VPS13D, USPL1, VAMP3, VASN, UTP4, VIT, USP36, VGLL3, VAT1L, VEGFB, USHBP1, VIP, USP43, USP31, VDR, VEGFC, USP7, USP37, DCAF1, UTP14C, VAMP5, USF3, USP4, UTS2, VENTX, VASP, USP24, VAMP2, USP47, VCAM1, USP39, UTP18, VASH1, USP42, VIPR1, USP30, VANGL2, VPS13B, USP35, USP27X, VEPH1, USP46, VAT1, VHL, USP1, USP44
Column: 41698_2024_509_MOESM1_ESM.pdf-122-URB2

Genes (100): VPS8, WFDC2, VWA5A, VSIG4, WDR11, DNAI4, WAS, VPS33A, BUD23, WDR86, WBP1L, WDR4, WDR74, WDR24, WDR62, WDR27, WDHD1, WDR7, VTCN1, VSIG10, WDR77, VPS53, WDR36, VPS35, VSNL1, WFS1, WBP11, VPS37B, VSIG2, WDR76, WASHC1, VRK3, WIPF1, WDR83OS, WDSUB1, VPS39, WARS1, CFAP251, WDR55, WDR90, WDR12, VPS4B, WDR33, WFDC3, WDR70, WDR3, NSD2, WDR19, WDR54, VPS51, VSTM2L, WHRN, WFIKKN1, VSTM4, WFIKKN2, WDFY1, VPS28, WDR83, WDTC1, WDR25, WDFY3, WDR72, WDR31, WDR37, VWA1, WBP1, WDR82, DYNC2I2, WDR91, VWDE, GALNT17, WDFY2, WDR1, VTI1A, VTI1B, WDPCP, VPS33B, VPS36, WDR45B, WDFY4, WDR43, WFDC1, VWF, WASF1, WEE1, VWA2, WDR17, WDCP, WAPL, WDR48, VWA8, WDR44, VPS72, WASF3, VRK1, VWA3B, WDR5, VPS9D1, WBP4, VWC2
Column: 41698_2024_509_MOESM1_ESM.pdf-123-VPS26A

Genes (99): WWC1, XPR1, WWTR1, YOD1, WRAP53, WNT1, WSB1, WNT5B, YBX2, XRCC6, YARS2, YRDC, YPEL3, ZBTB33, ZBTB43, ZBED1, YPEL2, XPC, YIF1A, XAGE2, XCL2, WNT10B, ZBTB20, ZBTB14, ZBTB4, YEATS2, YBEY, WWOX, XPOT, XPO7, YES1, YBX3, XRCC3, XRCC2, WNT9A, YWHAQ, XG, ZBED4, WTAP, YIPF1, MAP3K20, YPEL1, YY2, XPO1, WSCD2, WNK4, XPNPEP1, XKR8, ZBTB25, YWHAZ, XAF1, WNT2B, XPO5, YWHAE, ZBTB11, YPEL5, ZBTB16, ZBTB44, CCN4, ZBTB26, YDJC, PTGR3, YIPF3, YKT6, XKR6, XPO6, XK, XDH, XXYLT1, WNK3, WTIP, WRN, WNK2, YEATS4, ZBED2, YWHAH, XRRA1, YME1L1, ZBTB18, XPNPEP3, YARS1, ZBP1, YY1, XPNPEP2, XYLB, WNT7A, WWC3, ZBTB10, YTHDF1, YPEL4, WWP2, WNT11, WNT7B, YIF1B, XPA, SCAND3, ZBED8, WSCD1, XRCC4
Column: 41698_2024_509_MOESM1_ESM.pdf-124-WIPF3

Genes (100): ZCCHC2, ZFPM2, ZCCHC14, ZC3HAV1L, ZMYM6, ZDHHC16, ZNF117, ZFAND2B, ZMYND12, ZMIZ1, ZC3HC1, ZMAT1, ZDHHC17, ZC3H3, ZDHHC5, ZIC5, ZKSCAN3, ZFYVE28, ZFP41, ZEB2, ZMAT3, ZC3H7B, ZDHHC18, ZFHX2, ZDHHC21, ZBTB47, ZMAT5, ZMYND11, ZMYND19, RTL3, ZFP2, ZFP3, ZBTB49, ZFHX4, ZFP36L2, ZFP92, ZC3H8, ZFC3H1, ZFY, ZMYND15, ZBTB7C, ZFYVE9, ZC3H6, ZDHHC15, ZNF114, ZGRF1, ZKSCAN4, ZFP90, ZFYVE1, ZNF101, ZC3H12B, ZCCHC18, ZFP36L1, ZDHHC23, ZC3H10, ZHX3, ZDHHC24, ZFP36, ZDHHC11, ZCCHC24, ZNF107, ZDHHC14, ZC3H12A, ZFP37, ZHX2, ZDHHC9, ZCWPW1, ZNF124, ZC3H18, ZC2HC1A, ZFAND3, ZFYVE19, ZKSCAN8, ZC4H2, ZC3H13, ZEB1, ZFR2, ZFAND4, ZFP69B, ZDHHC12, ZNF132, ZBTB35, ZFP28, ZBTB7B, ZNF121, ZFP82, ZCCHC8, ZNF10, ZIK1, ZCWPW2, ZNF133, ZIC2, ZFP14, ZBTB6, ZFP64, ZDHHC1, ZDHHC6, ZFAND5, ZFYVE21, TUT4
Column: 41698_2024_509_MOESM1_ESM.pdf-125-ZBTB45

Genes (100): ZNF18, ZNF341, ZNF266, ZNF419, ZNF232, ZNF280C, ZNF415, ZNF347, ZNF175, ZNF333, ZNF354A, ZNF146, ZNF407, ZNF154, ZNF304, ZNF274, ZNF397, ZNF366, ZNF236, ZNF256, ZNF19, ZNF215, ZNF143, ZNF224, ZNF345, ZNF276, ZNF22, ZNF28, ZNF268, ZNF383, ZNF337, ZNF284, ZNF280D, ZNF362, ZNF200, ZNF25, ZNF367, ZNF136, ZNF229, ZNF281, ZNF408, ZNF208, ZNF235, ZNF385B, ZNF264, ZNF394, ZNF195, ZNF214, ZNF140, ZNF275, ZNF382, ZNF16, ZNF428, ZNF354B, ZNF404, ZNF239, ZNF334, ZNF414, ZNF396, ZNF300, ZNF391, ZNF285, ZNF329, ZNF34, ZNF302, ZNF248, ZNF385D, ZNF273, ZNF257, ZNF141, ZNF343, ZNF398, ZNF217, ZNF160, ZNF181, ZNF287, ZNF358, ZNF250, ZNF32, ZNF165, ZNF211, ZNF286A, ZNF221, ZNF426, ZNF429, ZNF219, ZNF423, ZNF43, ZNF354C, ZNF225, ZNF267, ZNF17, ZNF418, ZNF223, ZNF395, ZNF425, ZNF350, ZNF14, ZNF282, ZNF365
Column: 41698_2024_509_MOESM1_ESM.pdf-126-ZNF135

Genes (100): ZNF571, ZNF580, ZNF613, ZNF583, ZNF524, ZNF610, ZNF449, ZNF473, ZNF595, ZNF559, ZNF596, ZNF654, ZNF66, ZNF563, ZNF471, ZNF615, ZNF607, ZNF528, ZNF597, ZNF556, ZNF653, ZNF628, ZNF526, ZNF506, ZNF441, ZNF532, ZNF44, ZNF438, ZNF589, ZNF575, ZNF462, ZNF483, ZNF578, ZNF564, ZNF598, ZNF570, ZNF516, ZNF460, ZNF511, ZNF443, ZNF439, ZNF444, ZNF599, ZNF622, ZNF491, ZNF569, ZNF525, ZNF490, ZNF620, ZNF641, ZNF582, ZNF513, ZNF608, ZNF624, ZNF518B, ZNF432, ZNF512B, ZNF554, ZNF529, ZNF568, ZNF493, ZNF619, ZNF555, ZNF585A, ZNF492, ZNF521, ZNF587, ZNF486, ZNF658, ZNF488, ZNF57, ZNF517, ZNF536, ZNF558, ZNF518A, ZNF541, ZNF549, ZNF649, ZNF572, ZNF433, ZNF561, ZNF585B, ZNF540, ZNF446, ZNF584, ZNF470, ZNF626, ZNF467, ZNF454, ZNF469, ZNF468, ZNF547, ZNF530, ZNF484, ZNF625, ZNF618, ZNF627, ZNF461, ZNF606, ZNF577
Column: 41698_2024_509_MOESM1_ESM.pdf-127-ZNF431

Genes (98): ZNF776, ZNRF3, ZSCAN26, ZNF883, ZNF846, ZNF76, ZSWIM4, ZNF709, ZSCAN23, ZSCAN18, ZNF747, ZNF677, ZNF695, ZNF827, ZNF711, ZNF835, ZNF750, ZNF844, ZNF790, ZSWIM3, ZNF710, ZNF667, ZNF766, ZNF837, ZNF730, ZNF772, ZNF728, ZNF98, ZNF669, ZNF687, ZNF821, ZNF836, ZPR1, ZNF880, ZNF784, ZNF681, ZNF792, ZNF676, ZNF671, ZNF850, ZW10, ZNF699, ZNF682, ZP3, ZNF704, ZNF804A, ZNF714, ZNF782, ZNF93, ZNF862, ZNF771, ZNF668, ZNF791, ZNF675, ZNF813, ZNF75A, ZSCAN30, ZNF665, ZNF765, ZNF763, ZSWIM8, ZNF688, ZNF708, ZNF891, ZNF716, ZNF805, ZNF770, ZSWIM5, ZNF69, ZNF90, ZNF793, ZSCAN12, ZNF83, ZSCAN31, ZNF700, ZNF727, ZSWIM6, ZNF75D, ZSWIM7, ZNF860, ZNF879, ZNF774, ZNF823, ZNF853, ZNF71, ZNF737, ZNF84, ZNF718, ZNF773, ZNF829, ZNF92, ZNF749, ZNF99, ZNF845, ZNF696, ZSWIM1, ZRANB1, ZNF713
Column: 41698_2024_509_MOESM1_ESM.pdf-128-ZNF662

Genes (5): ZXDB, ZYG11B, ZWINT, ZYG11A, ZXDA
Column: 41698_2024_509_MOESM1_ESM.pdf-129-ZWILCH

Paper: PMC10828394 (part 3 of 3)
